Paper: PMC13812069 (part 4 of 8)
Source: Rummagene, which extracts columns of genes from supplementary tables. Genes are given as human symbols even where the study used another organism, and not in the table's order.

Column: 41467_2026_77781_MOESM6_ESM.xlsx-Venn-Unnamed_10
Genes (1933): CD52, WDR89, TRIM5, NAPRT, TMEM147, RLIG1, SERPINA10, SLC24A3, PPP1R14A, KLRB1, TMEM258, IP6K1, SF3A2, SLC25A18, DMRTC2, NADK2, PTPN7, COL11A2, ZNHIT3, KMT5B, HNRNPA2B1, TM4SF4, CLEC1A, UQCRC1, DNAJC9, SERPINF2, HOATZ, STK25, VPS72, RPSA, SPMAP1, SYNE4, H2AC1, GRIN3B, AIF1L, CSNK2B, CHPF, UBE2L6, PYGO2, SCARF1, GARIN2, ATOH8, GNG5, LIPN, EIF3B, CMYA5, POLR2F, HNRNPC, FASTK, FARP2, CLIC1, DDX50, NR1H2, RBM17, CLEC2D, SLC27A3, NFKB2, COPS4, ACRBP, SFXN5, EBAG9, SKIC8, ACKR5, IL1R2, ART1, MYC, BLTP3B, MADD, RNF121, AIMP1, PRELP, ANKRD52, FBXL7, DXO, ESCO2, PAN2, GNL3, PIP5K1A, TULP3, BUD31, MX1, EIF4E2, MPHOSPH6, NHSL2, COPS5, CPNE9, WNK4, NOS2, RCCD1, ARC, SDR16C5, NXPE2, MB, LIN7B, PDZD4, INTS5, RAB1A, TRAK2, SCGN, GSTM5, PON2, KLRD1, IGSF9, NAA25, NOB1, ASIC3, PWP2, MAZ, KRAS, SKIC3, VAV1, ZBTB24, RPL37A, TMCO6, DNAI7, CMTM3, SMAD3, CFAP126, LRIT3, IDH3A, GLMP, ACP5, EMD, FAM167B, SLC6A8, DHDH, ZIC5, LGI4, MCIDAS, HYCC2, JUND, SLC13A3, CORO1B, SNTG2, POMT1, ALDH3B2, NKD2, CDC25B, DIRAS1, TPST2, DYNLRB1, ABHD14B, PHEX, PRPS1L1, HYLS1, TPD52, CFAP44, JAML, PSMD6, CBX3, PSME2, IRF6, OAS3, SPMIP8, DPCD, LIG1, S100A1, FAM133B, RGL2, SLC12A3, SPMIP5, CAPN15, MFAP4, ADAM15, ZDHHC3, NFKBIE, RPS13, RSBN1, MAGEC2, VARS2, BGN, DSG3, PXYLP1, SASH3, HSD3B1, CDH17, ARHGEF28, TPM3, PLEKHA2, PDE6G, GPAA1, BCAS2, R3HDML, SLC6A3, MUC13, RPL36AL, UXS1, UCKL1, DNAAF8, MOBP, CSPG4, GNE, ARHGAP5, MORC3, FNDC7, PGAP6, TBC1D9B, KIF5B, SLC28A1, LRRFIP1, CLK2, MATCAP2, LRRC15, PBX2, NBL1, BTBD6, TSPYL4, HERC3, PSME1, MARCO, ST3GAL3, SSU72, AARS1, MRLN, FOXS1, SPR, COX7A2, NOL4L, TIFA, SIPA1, FAM151B, NPLOC4, DCTN4, SHC1, EEF1A1, RGS6, HEXIM2, NPFFR1, VDAC2, NDUFA5, SELE, USP15, F5, PI4K2B, IFT70B, ACTG2, BPIFC, ADH5, YPEL3, CARD9, FAM32A, MRPL24, SAXO4, ERCC4, WDR49, PHAX, TUBA1A, ANO7, PQBP1, NUSAP1, ANKRD24, FPR3, UGGT1, AIRIM, NOP16, FADS2, DIABLO, ILF2, KICS2, MLX, CRYGN, RMND5B, RPL7, RPLP2, NASP, LIMD1, TCEANC2, HVCN1, SPCS2, TAC1, IRAG1, PLPPR2, DCLK3, SNX5, RNF122, PDLIM4, SERPINB10, PMS1, POR, FLOT1, ARPC3, CFAP90, MYOM2, SNCB, CR2, MSRB1, LRRC45, SMARCD1, ATP2A3, APEX1, SMG1, RSRC1, HPDL, SULT1E1, LRRC34, CEP20, FGFRL1, SNRPN, VAC14, PRKAR2B, CFAP20DC, CLEC18A, RIPK1, NXPH4, SLC25A41, RPS8, B3GNT8, PDHB, IPPK, ANXA1, DPEP2, RPS23, TRIM52, QNG1, SCAF11, RPIA, MAK16, BRME1, USF2, BRAT1, NOX1, CD81, COXFA4, SULT6B1, TRH, BCAN, PABIR2, SS18, CPT1C, GALM, PGD, BTBD8, TMEM8B, ADIPOQ, DYDC2, NXN, CYP4X1, STMN4, FAIM2, CILP2, DNAAF11, TRA2B, CCT3, BDH2, HOXD10, RFX2, TEKTIP1, CRTC2, DPH2, PDLIM2, CEP83, RPL7L1, BRK1, COX7B, SMTNL1, AGPS, PIK3AP1, HADHA, STEAP2, PUS1, POLDIP2, TSFM, PRXL2A, UCP2, RRAGA, FAN1, ABCC12, STARD8, LY6G6C, TBXA2R, PHF10, FIRRM, GIMAP6, KRT77, UBXN6, CACNA1G, ENO2, TRIM3, CASP12, RPS19BP1, PNMA3, GNG12, PHYHIP, LPAR2, ASXL3, GPN3, GPAT3, TRIM44, GBA1, SKA3, CENPQ, GATC, LMTK1, FGD6, KCNG4, HAS3, RRN3, NAA20, SERPINB12, ZBTB47, ASB11, PARP1, NCAPH, ADCY1, PRRG3, ARK2C, NEK8, KMT5A, DLGAP5, RMND5A, MRPL17, CELA1, PATE2, SEPTIN5, DARS1, CDYL2, POLR3K, KCNJ6, CITED2, COX6C, VWA5A, DBP, EDA2R, SESN2, AOC2, NOD2, CCNDBP1, NYX, ACBD7, SANBR, ABCG4, PLAC8, CHRM1, MICALL2, LRP11, FKBPL, PTTG1, APOC1, PLIN3, RAPGEF4, GOLM2, ABCG8, ANXA7, TIMMDC1, ARK2N, DNAI3, TRIM14, TSSC4, EIF2S2, RPL12, GNMT, USP5, CMSS1, HYPK, ARMCX6, HAUS2, VILL, RPL36, DOK3, TOP1MT, FMO1, SMCP, NOD1, CCL26, SF3B6, PLPP5, PIP4K2C, RABGGTB, MACO1, PRODH2, KDM6B, PSCA, STAT2, NTAQ1, WDR12, CCL8, RPL23A, MPHOSPH9, HDGFL3, AHSG, RPL18, HPCAL4, CDK7, KLHL14, ZBTB1, KCNMB4, IL21R, CRELD1, GLI1, SIAH3, FUT2, TERF1, CCNA2, TTN, SEC62, ARHGDIG, PGAM1, INPP5E, UBL4A, TGM1, CCDC25, DHX33, FOXA3, NUF2, ADIG, CHMP5, SLC22A14, ROGDI, UTY, DUSP21, RTKN, DPY19L1, XCR1, ZFPL1, TCEAL5, CCER2, STRC, TSPAN8, SLC30A5, DTD1, PDCD2, ESS2, SALL1, SRARP, GLRX3, NIPAL4, BCL6, ADCY3, CORO6, CPSF2, ST3GAL4, KCNC1, POLR1H, RFFL, SSR4, RNF183, ZFP2, IFT74, AHRR, HDAC1, RPL22L1, EDC4, FGR, USH1C, PLEKHN1, MKNK1, CHCHD7, P4HTM, SLC16A5, DHRS7C, MBLAC1, CAD, S100A16, ADGRE5, ANAPC13, DYNLT5, SLC17A2, INO80, LGR4, MMP17, GGA1, ITGAX, PIWIL4, CRHBP, JAM3, ATOSB, SUV39H2, DCTN1, DDX10, SAP25, LRRC4B, NAP1L3, SLC12A9, TMEM62, ABCA7, GSC2, RIMOC1, SLC30A2, LAMP5, DEXI, DHX58, GPER1, CDCA2, C5AR2, PLG, NUDT22, RNASE6, GSTCD, DIPK1C, PTGR3, ELOF1, RSPH6A, DDB1, CCDC137, KNOP1, POLR3F, PNPLA7, VGLL3, NT5C2, ZMYND10, C1QTNF6, CD300LB, GLRA3, SRFBP1, ECHS1, SEPTIN10, KDSR, PPIL4, PIDD1, EARS2, PIGQ, KCNT1, PLEKHF2, RABAC1, RACK1, RP1L1, EDN3, CAPG, GARIN5A, RHOT1, TRPC3, SELENOT, CASP6, HGS, HDAC10, INCA1, WFIKKN1, DHRS11, EPOR, PLCL2, MATCAP1, CCDC28B, KLHDC8A, TMEM156, ATF6B, RILP, CFAP300, FAM89A, COL16A1, UBLCP1, RASGRP2, TRO, PLA2G4F, FCF1, GDI2, RGL1, AFAP1L1, N4BP3, DENND11, INTS15, MAD1L1, GARIN1A, VMP1, GPS2, EIF4G2, GLIS1, NKX2-4, FAM89B, PDZRN4, DESI2, MINAR2, DHRS13, EGF, SLC25A22, DLG4, HMGB1, PTPN18, ST14, OR2H2, NOP53, DUSP18, CCSER2, COQ4, MISP, PENK, PGBD1, ZBTB38, GALNT16, YIPF3, PLXNB1, SEM1, BAIAP3, RTCB, TAMALIN, KGD4, HIKESHI, PABPC1L, MTG2, FAP, SLC35D2, MTFR1L, KCNMB3, LDHC, KRTCAP3, ENTREP1, SEC61B, PLK2, ARRB2, PCDH19, KYAT3, TBX18, FAU, TPRN, ENTREP3, MYL6, EXO1, IL18RAP, ADAMTS13, PITPNA, DNAH10, PPIA, MEMO1, TPT1, SLC8A2, EXOC7, SLC35C1, KLHL41, ANKLE1, RNF5, KCNAB1, LIPK, SLC50A1, BTBD19, SDC3, FCHSD2, FMO5, RDM1, BAX, FAM174C, SEC13, SEC61A2, TNFRSF10B, PIR, CTLA4, PGM1, DPP7, U2AF2, ALDH3A1, TMEM221, MTRFR, ATP13A5, GPBP1, TNNT3, KCMF1, CKAP2, ARFGAP2, AP3S2, GAPDH, LTK, HIRA, BRICD5, DCAF12L1, KDM4A, SPANXN4, CFAP97, MTA1, HK1, LTV1, CASS4, SF3A3, ZFP36, DIPK2B, GSAP, TMEM131L, HYAL3, ACOT9, NABP2, TASL, JAM2, SLC25A47, FAM47E, NRBP1, LHFPL6, HYAL2, LAMB1, KPNA4, DNTTIP2, GTPBP4, E2F1, DSCC1, MS4A18, NALF1, GARIN3, GFUS, GHRH, ELK1, ETNPPL, IL9R, AAR2, RPL13A, CERKL, RRAGC, NACA, TAPBPL, NHERF1, CHCHD5, ZFP28, RPS16, CCT5, UAP1L1, ZBTB45, BRPF1, CRACDL, AR, ANGPTL7, KIF22, GDPD3, ACAD9, PTPRH, STRN, TMPO, CCDC81, IFT56, THOC5, RPS21, PTPRN2, ACVRL1, INPP5B, AGGF1, RHOBTB2, CIBAR1, NOP10, CXCL1, SYT5, SNTA1, WDR45, IK, MLLT11, CALM3, KBTBD2, AXL, GALNT1, CDC20, GOLPH3L, RNF43, CELSR3, GBP7, SPINT3, SKIC2, PADI6, PDE4D, HTR3A, CLASRP, CENPO, TSLIG3C, PITPNM1, PIERCE2, LLGL2, YWHAH, ZKSCAN7, RASGEF1A, CNPPD1, LRRC57, LRRC23, TREH, PRSS21, MLH1, KIFAP3, VNN1, ICE2, MCOLN2, NR1I2, HERPUD1, HENMT1, SAMSN1, RGS14, TLE6, FMNL1, POLR1G, H2AZ1, NPR1, CHAC2, AP3S1, INTS1, HSD17B11, RPS6KB2, GABARAPL1, SEPTIN3, MAGEH1, CCL28, CRACR2B, CFAP70, ATP5MC3, TARS2, VPS29, PIK3C2A, GPN1, MAK, NKPD1, LAP3, RPL5, SYNDIG1L, MOCOS, NOP9, SH3BP5, HEY1, SPMAP2L, PPM1N, LEPROTL1, MEIOSIN, MIS12, ST13, TST, NGFR, METTL16, NBN, POLE2, TMEM235, PSMC1, CIMAP1A, SLC4A1, RAB6A, YWHAQ, PROZ, PWWP2A, UNC80, CETN3, IFIT1, LAMA3, JOSD2, SLC44A4, FXYD7, SQLE, SPRY4, TRNP1, ITIH1, CCT7, RGN, XPNPEP2, DHRS7, TRAPPC14, BNIPL, ACY1, IL36R, AFG2A, PLEK, EFCAB8, NHERF2, HIC1, ADH4, GGACT, ACAA2, ABCC3, FRG1, FBXO44, AIRE, RNF135, ARHGEF38, RRP15, DEF6, IL11, MAST1, TBC1D2, FIGNL1, GATA2, INPP5F, UTS2B, TDRD1, HGH1, CLCNKB, MYCBPAP, BTLA, CFAP276, PEBP1, DNAJA1, KLHL30, EBPL, PGS1, GSTO1, CIMAP2, TAF2, PPEF2, CPAP, MYCT1, RIGI, ENTR1, IL15RA, STIP1, MTRF1L, PRR13, RTF2, LDLRAD1, UBE2D3, RDH8, TMSB4X, PPA1, GLYR1, PPOX, PRKAG3, EEIG1, NADK, DZIP1L, MTMR3, ABHD16B, HELQ, CCN2, CASKIN1, MSANTD2, CD34, DGUOK, LAMC3, NDUFAF8, DSEL, OGG1, TDRD5, CWC22, NUP210L, PNCK, STING1, CYREN, CHODL, LPIN3, GNB4, ADAM9, SLC6A18, AMPD1, USP29, SPMIP6, GAL3ST2, POLG2, IL17RE, LSM12, CREB3L2, CCL2, NRIP3, HAGHL, SLIRP, WAS, NARS1, RPL8, TCF3, HYAL1, SLC35D1, APEH, SLAMF1, G0S2, MIX23, VPS26A, MRPL10, GPR34, IGFBP5, GRIPAP1, SCRIB, PPP1R18, ETFRF1, CEP112, CFLAR, TRMT11, TRHDE, E4F1, AIFM3, FNDC11, FAM149A, ERMAP, GARRE1, PATL2, URM1, NXF1, RPL10, PLSCR2, NSUN2, CFAP119, GRIN2D, ERG28, PURA, TMEM229B, PZP, SNAPC1, RPL6, LMAN1L, PSMB3, PGAP4, PGM5, NIPA2, CDH23, MVP, DDX18, SLC12A4, ITGAE, EFEMP2, STX8, CD3G, IRS2, PRICKLE3, SDCBP, FXYD5, ATP6AP1, TRIOBP, GCN1, ACER3, UCHL3, FXR1, CFAP91, SAT2, USP21, TNIK, COMMD6, THAP11, CXCR2, RELB, PRKAA1, ADCYAP1R1, CDC16, SERTAD3, SYMPK, TEDC2, UTP25, MPO, PADI4, KPNA2, PIGW, MAFF, MYNN, PALM, MYO18B, NTSR1, SDHAF4, ARHGEF1, MAT1A, CROCC, RBM24, RWDD1, ATOSA, KASH5, RPS19, DDT, FKBP3, SEMA4C, PAFAH1B3, RPL31, MYH13, FES, CNTD1, PPP1R3C, TBC1D14, ALDH1B1, CIBAR2, CAPZA1, PLEKHO1, EXOC3L4, NIPSNAP3B, CENPK, UBE2V2, CMTM7, NKAIN3, USP18, RPS17, RWDD2A, MAST3, CHMP2A, ASB16, MBOAT7, SNAI3, DENND6B, ADIPOR1, RCHY1, MYF6, PPM1G, ADGRE1, NUDT6, C1QC, HDAC3, MAPKBP1, N4BP2L1, TBK1, SEMA6B, SLC23A1, EMC6, SLC22A5, YBX1, CRISP1, TBC1D24, CPA5, BCL2L10, SMIM15, COX7C, CABYR, NME6, DCTN2, TPMT, SLAMF9, FAF2, SARS1, INPP5J, RPL7A, UBL5, MKX, ITPKA, CASP3, SNRPE, TADA1, GPATCH3, ODAD4, ADAM33, AMHR2, ACP1, FBXL3, NPRL2, PRELID3B, ABCE1, SLC47A1, ELMO3, GRM6, FBXO5, MUC1, PIP5K1C, HCLS1, HMCES, SDAD1, EPHX1, ITM2A, WSB1, CAP1, ANPEP, RPL38, SHBG, GUCA1A, IPO7, PSMA1, PLIN4, KLHDC3, PITHD1, PHKG1, DNAAF10, PHB1, YLPM1, OSBPL7, SPACA3, PSMB5, RPL27A, METTL13, RHEBL1, CFAP210, RERGL, CD40LG, LPAR1, MAMDC4, EIF3E, ITIH6, CFAP418, CAPRIN1, UNG, CALR, SYF2, CS, DUSP28, MTMR1, CD22, CD101, UNC13D, PLEKHA6, MPL, OSGEPL1, PLXNB2, SPRING1, SLC25A45, SUGT1, GARIN5B, ELAPOR2, TSPAN18, PFDN4, HYCC1, SLX9, UNC45A, UQCRB, R3HDM4, GARIN1B, SLAMF6, SPMIP4, CNOT12, HRH4, TRAF3IP3, CKM, CNIH1, SLC13A2, APOA1, PACS1, TRIM7, PPIH, DUSP29, SEMA4G, RPS29, YWHAE, GPR176, DSTN, PITX2, TMEM81, WNT9B, PODN, CDIN1, ZBTB37, GPBP1L1, C3AR1, PTPN22, YJEFN3, GRIN1, ADISSP, EHD4, ZC3HAV1L, GP6, ABCA6, DYNC2I2, AQP4, HORMAD1, NCKIPSD, SALL3, RRH, CYP24A1, SMARCB1, CFAP92, SMG5, PFKFB1, NXT1, LDHB, TTC27, ETF1, PHAF1, LKAAEAR1, DNAAF3, TDO2, DCLK2, SPINK8, DAXX, SHLD2, KDM5C, JAK3, GORAB, TMEM95, NRN1L, CFAP96, PCYOX1L, FAM171A2, TRIM58, LIAS, MAGEB3, APLP1, EPN1, CBS, RGL3, VAMP8, PNMA8A, SLC45A2, CCNB1, MORF4L1, TAPBP, IFI27, NES, KCND1, KRT19, MESP2, GBP3, BTF3, ASIC1, GFI1, CLCA1, BLVRB, TRPV1, NEK3, TMOD2, ADAP1, GPR35, SCARB2, FZR1, CIMIP2B, SURF6, GNPAT, CTDSPL, CHRNA10, CNN2, DNAAF9, NDUFB5, LTBP1, NNAT, ST6GAL1, UPK3B, COL2A1, EPS8L2, CYP2S1, ABHD16A, GLUL, MFSD2B, CDC42SE1, SSBP4, DDX4, LRRC61, STT3B, NLRX1, SCN1B, TOR1AIP2, VSIG8, PLA2G4D, NT5C3B, ATP6V1F, CDC6, BNC1, HMGCL, PLK3, HEPHL1, MED11, MEIS3, DISP2, VSX2, RARA, KIF23, DEK, PARVG, DDX39A, CYP26A1, NUBP2, FBP2, RNPEPL1, RPP25L, ZP3, SLC2A4, LXN, TIGD2, AHSA1, CACNA1F, NMT2, EXOSC5, MRPS34, XRCC6, APOE, ITGB1BP2, TRIM54, SLC5A11, TPD52L2, UPB1, PSIP1, PRSS56, SLC11A1, CR1L, STAT3, LAMB3, UBE2L3, CNRIP1, CCNG2, EFNA3, TMEM52, LTA4H, AXIN1, DUSP13B, SLC22A1, LSS, PDPR, PPP2R3C, HSF4, ERCC6L, NONO, NR1D2, HNRNPUL1, DECR2, TEPSIN, HAPSTR1, STEEP1, CAV1, CAPZB, NSA2, MYL12B, CACNG7, MOCS1, IPCEF1, RELL2, TC2N, HADHB, RAC3, LARP7, NDST2, TMTC1, ENC1, RET, DYNLL1, TOGARAM2, LHFPL1, B3GNT9, XPA, RBM22, MFN1, C8G, FAM221A, NLRP5, ELMO2, HSPA9, DEAF1, MRPL49, SMDT1, KDM4D, CLDN15, PIP5KL1, PDE3A, AHDC1, E2F3, HPS5, NOL9, TRIR, FMO2, RASGEF1C, SDHB, FEZ2, BBS7, CHRDL2, MTHFD2L, CREB3L3, LONRF2, ACIN1, DYNC2I1, TGFB2, CTDNEP1, PALS1, ITGB6, AIDA, ZBED5, PACS2, HAL, LSM2, ALDH18A1, CKAP2L, CDSN, MYO5C, ATP6V0A2, UBE2Q2, PPP1CC, ST6GALNAC4, SLC22A17, OGFOD2, MRPL38, HSPE1, SNUPN, S1PR3, NDUFS8, MTFR1, MTCH2, CELF5, DNAI4, POU2F1, RAB42, KATNIP, PLAC1, FHIP1B, DRG1, PPFIBP1, NTSR2, CIMIP4, TPRKB, COPS7A, HNRNPDL, SPRY1, FOXRED2, RAP1GDS1, AMACR, MORF4L2, RPL4, LTB, HNRNPL, EIF3I, THRAP3, CDKN2D, RPS12, HPF1, TM9SF3, LENG1, ANKRD33B, CRYBG2, FEN1, ITGA1, FOXRED1, KCTD16, SOAT2, TGM5, PVALB, CDC42, CCDC88B, CCDC78, BCAT2, CMKLR2, ZSWIM1, COMMD10, ESD, CYB5B, PRRC2C, SUN1, ZFTA, USP34, SH3BP5L, PPWD1, TCIRG1, SHISA7, ERBIN, SBDS, LRP10, MAPK10, POU5F1, CENATAC, MIOX, IL17RC, PTPRR, SPACA7, RAPGEF6, BRWD3, NECAB3, BEGAIN, SNX20, LMOD3, RPS2, SRP68, ZMYND19, DNAAF6, FBRS, MAN2C1, PSMA8, OPRL1, HFE, EXO5, ODAD2, ATP5MJ, RPL35, TRIM11, KMT2A, YES1, POLR1F, ACE, HSPA8, IRAG2, B4GAT1, DUSP23, ANKRD13D, BRIX1, TENT4B, RUSF1, PGC, LGI3, OCLN, DPPA2, FHIP2B, FLRT3, DPF2, LBHD2, GASK1B, AGBL2, SPMIP3, NUCLEOLIN, HGD, ZFP57, ARHGAP31, CLDN18, PILRA, CALY, APOO, SLC4A1AP, CAMP, NUMBL, FAM219B, HOXA9, ADORA1, FKBP9, EFCAB12, MAN1B1, TSPAN9, PLAGL2, TIMCC, CCDC71, MICAL1, TMEM25, NCK2, HKDC1, TNFRSF11A, RASIP1, SLC35A4, TREM2, HMGB2, CACYBP, PCBP4, MFGE8, THSD1, STOML3, CRYBB3, RNF167, MRPL46, TMEM114, BTBD10, TAFAZZIN, PNISR, SPMIP2, SLC16A9, SRSF12, SLC7A9, BPNT2, RESF1, HAPLN3, BLTP3A, L2HGDH, CDH1, MAP7, GLIS2, BIRC5, RPS11, NOL8, LRRC1, ODAD3, LZTR1, IAH1, BATF3, IFI35, EXOC6, TLR7, TSEN2, TSN, PHKG2, SLFNL1, LSR, RYK, ATP2A1, HSPA4L, ATP5PD, TRAF1, LDAF1, DPY30, SLC6A19, MDH1, TMT1A, EEIG2, ACY3, DPYS, CSTPP1, CFL1, GRB7, GSG1L2, SARS2, TSLIG1, MCRS1, ATG101, DNAJB14, CNGA3, LYPLA2, OGA, SCAPER, CEP104, CAPN12, FHIP2A, KAZALD1, TIMM17B, CFAP95, MAP4K2, CBLN3, DRD4, ACTMAP, PDHA2, LAIR1, RPL32, IPO4, MIEF1, UQCC6, CCAR2, VPS37A, HSF2, ALDOA, NPTN, BBLN, IGF2, UBA3, MSMB, EPRS1, EXOSC8, ARIH2, RIN1, PCYT2, MAFG, EPCAM, CSRP2, SAMD5, MIB2, DCLRE1B, CD4, HELZ2, TNFRSF12A, SREBF2, IMPDH2, POU2F3, KPNA1, TXNDC8, AP2A2, RAB40C, UNKL, CETN2, PALS2, SLC25A36, POLR2J, LPCAT2, UQCRC2, PYY, CLBA1, DRC5, RCBTB1, RPL27, TAF1D, GMPPB, NFATC1, UXT, ANKRD2, MISFA, GANAB, OPN5, MTSS2, FOXM1, EWSR1, TBX6, CCT6A, GDI1, CIMAP1B, DNAJB12, PSME4, BHMT2, DSC2, SIRT2, CD5L, ENTREP2, SIGLEC1, CFAP107, MMP27, CSF1, TOP2A, MRPS31, COX18, GCSH, C1QTNF2, EMILIN1, ZSCAN22, PAK1IP1, MAPK1IP1L, MS4A13, MAPK11, MRS2, CMKLR1, NR1H3, CDHR5, GNPNAT1, EFCC1, CYSLTR1, TTC1, ART5, TBC1D10A, LOXL3, CHUK, WBP11, PSMC3IP, TM7SF2, ICA1L, PARK7, RPL19, PM20D1, CHRNA2, WWC2, PSMD3, RPL9, CENPU, DET1, YIPF5, MYG1, CYTL1, STX1A, TMEM63C, TFDP1, CARNS1, COPS2, KLHL4, NR1I3, PDGFB, RBM48, CHGA, CTPS2, TGFB1I1, POU2AF2, SSNA1, YIPF4, SEZ6, GPATCH11, RXFP1, CIMIP2C, HSD3B2, ASB14, DLL4, PDCL, COLEC12, SPMIP7, PRM2, FBXW9, PBXIP1, FBXL20, RNPC3, SLC17A6, SGK1, MORN2, CFB, AMBN, PYCR1, FAM114A1, TSEN34, SLC35H1, NUCB2, DDAH2, TACR2, CHCT1, JRK, LAMB2, MRPS15, IRX6, GSDME, DCDC2B, SAR1A, NKAIN4, RIPPLY3, PEX26, TAOK2, CCK, PLCB2, PLCH2, CDK2AP1, ANAPC11, LIPF, VRK3, CNNM4, PRUNE1, LRRC8E, METTL25B, CCNO, PSMD14, EIF3H, FAM229A, HADH, TRAF6, IRF1, SPATA25, RALGPS1

Column: 41467_2026_77781_MOESM6_ESM.xlsx-Venn-Unnamed_11
Genes (773): CES1, ICOSLG, ZNF777, CATSPERE, SUPT5H, CIB3, HTR3C, ARSF, BCL2A1, ZNF185, CD5, BCAS4, SUPT16H, CPA4, PRTFDC1, KIAA1210, GBA3, DCDC2, OVGP1, KLRF1, MEFV, ZNF263, ZNF133, CDK10, H1-0, TMEM181, C4BPA, ZNF276, ATN1, ACAA1, ZNF791, CA10, ZNF445, TP73, DNAAF4, RBM23, ZNF157, PCSK9, ZNF593, DMRT2, CAPS, GCNA, ZNF41, KCNA3, IRF8, FATE1, CATSPERG, HES4, CBX6, CSRNP1, HP, ZNF16, ZBTB26, SP8, SLCO6A1, NANP, GMCL2, DSG4, DRC4, MAGEB1, VSTM1, SHOX2, ENTPD4, KIAA0825, OOEP, SUPT3H, ZNF521, CYP2E1, ZNF641, ZNF532, UMOD, ZNF568, FGF8, ZNF343, ZNF609, VASN, NLRP3, ZNF45, SLC17A4, MIP, SLC6A1, CD177, TP53BP2, ZNF831, ZNF76, HESX1, NDP, PPP1R14D, SNCG, ZNF3, ZNF34, ZNF496, SH2D1B, ZNF385B, EYS, KIAA0513, ACSM4, GNAT1, TTC31, ZNF541, CEL, SAA4, NCR3LG1, MFAP1, SCAMP4, GPRASP2, ZNF746, CNTNAP5, ZNF786, IRX3, ZNF699, SIGLEC10, SH2D3A, ERN2, TMEM61, NCR3, FTL, ZNF235, ZNF470, SLC38A3, ZNF329, MAPKAPK5, SH2D5, C1S, SLC12A6, PTPRG, SAMD4A, ZNF382, EVI2B, ZNF484, ZBED8L, TUBB3, ZNF507, FCRL3, DYNLT1, IL37, ZNF35, CCNI2, AKR1E2, METTL26, MLN, ENPP7, ZNF407, SLC4A9, ACCSL, WSCD1, ZNF205, TMEM254, WDR24, SLFN13, MMP12, SPP2, GSE1, AICDA, ZNF200, POP7, APOL5, IL4R, LYZ, TCL1A, ZNF142, RAG2, EMC8, DBF4B, SRP54, APBB3, ZNF589, HCRTR1, HSPB3, ZNF215, GJA8, SLC2A10, TUBB4A, CTSW, IL2RG, TUSC3, ZNF335, P2RX1, ZNF416, NTS, ERAS, RNASE10, ITIH4, CA11, OASL, CES2, KRT80, TOMM70, ZNF789, ZNF14, ANKRD34A, INSL3, NAT1, CD3E, LAMB4, DKK1, ZNF584, ZNF318, NPPA, DPEP1, ZNF614, DGCR2, PAK4, CCDC7, KIAA2013, OVCH2, CAPN14, CDH15, CPA1, ARR3, ZNF829, ADCY4, POU1F1, PON1, CYP4F22, LCN15, EVI2A, PRAME, ZNF644, KCNC4, LIPJ, ZIC1, MTERF1, STX10, MCF2L2, ISL1, PHETA2, PDIA2, COX4I1, ZNF37A, RSPH3, RNF113A, ORMDL1, CA13, SLC22A13, CYP8B1, MYOM1, HBQ1, ZNF281, RAB7A, ZNF18, ZNF426, EMC1, TP53BP1, LGALS12, SERPINB1, EIF2S3, ZNF277, PEX6, GFAP, SLCO1A2, KIAA1755, ZNF385D, ZNF219, RUSC1, ZNF362, CLEC6A, ATP6V1G3, CCDC197, GPRC5D, ZNF181, HNF1A, B3GNT5, DUOX1, ZNF292, CA1, EGFL7, CLEC4E, PIWIL3, TP53TG5, MAN1A1, PLAC9, ZNF787, CD58, RNASE1, PHLDA2, GBX2, ZNF366, IL22RA2, ZNF444, CLUL1, CALML6, UBA7, KIAA1671, ABCG5, ZNF207, ZNF598, IGSF1, ZNF667, NTRK1, NRSN1, MFNG, PCP4, RSAD2, TGM7, RALY, ZNF668, ANKRD1, CA8, TAGLN3, ZNF420, C4BPB, SKOR2, SUPT20H, ZNF574, MCHR2, ZNF184, OMG, SLC5A5, IYD, QPRT, ZNF449, ZNF446, THAP9, ERP27, ZNF214, ANKH, ZNF438, PIMREG, DUSP19, ZNF692, S100A4, ZNF354B, AHSP, ZNF287, ZNF672, ZNF398, ZNF182, MSTN, SPDYC, WDR87, TMEM187, ZNF81, TGM3, SH2D2A, BIRC7, KIAA1614, CD244, ZNF385C, CT83, SETD9, ANKRD34B, SSUH2, CRISPLD2, ZNF154, LECT2, TNFRSF14, PNPLA5, ZNF573, KIAA0232, XG, KIF4A, FCSK, ZNF687, KIAA1328, ZNF23, SLC9C2, ING4, ZNF280B, SPIRE2, TMEM223, TMEM154, MYD88, CABP7, PHOSPHO1, KIAA2012, HIGD1C, NDUFB1, DNASE2, PNLIPRP2, COL21A1, ANOS1, PLSCR5, ADGRD2, GYG2, ZNF326, TRIM4, HAUS5, ZNF274, REN, SUPT6H, KRT23, CASP10, ADGRE2, CPAMD8, DEPDC1, ATE1, ZNF527, CA3, ATF7, ZNF804B, KIF25, AGTR1, IFI6, ZNF462, ZNF148, CHIA, CUL7, AADACL2, CD1E, MRE11, ZNF213, LPIN2, GEMIN4, EIF3J, CXCL9, ZNF592, EPB42, UPP1, KIF19, NMS, SFRP4, ZNF280D, C1GALT1C1, PRSS22, UGT8, ZNF354A, FCAR, NAIP, CPNE1, GPR33, ZNF114, RAVER1, GDAP1L1, TRIM29, TMEM26, GALNT2, SLC27A5, ZNF514, ZNF569, CLEC7A, TP53I3, STK17A, ZNF333, TMEM31, STS, NPTX1, GSDMB, CA5A, PRRT3, IDO1, DRC9, OXSR1, ZNF518A, TCN1, ITGAM, CA12, IL6R, ZC3H18, FBLL1, CCDC102B, AZGP1, MUC4, SLC5A4, ZNF384, ZNF839, ZNF483, THAP8, TNFRSF10A, THAP5, USP10, PCNX1, SLC6A20, ZBTB35, ZNF891, TPH1, KIAA1217, KIAA1549L, DEFB119, ZNF365, BOD1L1, NLGN4X, ZNF280C, ZNF518B, ENTPD2, RBBP8NL, TMEM191C, CRYBB2, TMIGD2, TMEM178A, PLEKHG7, TPD52L3, CLEC4C, ADA2, DNPH1, ZNF175, CLEC17A, CD8A, MINDY4B, ZNF394, ENOSF1, DDX53, CENPC, CR1, ISLR2, ZNF827, RNF175, TP63, NEURL1, ZDHHC23, CYP1A2, ZNF2, ZNF549, IGFLR1, IL27RA, BANP, COMMD1, RBM42, GIMAP2, KIAA0930, OTX2, RNASET2, BARX1, ZNF805, ZNF608, MOS, PIGC, PPP1R2C, ZNF567, NUP42, ELANE, DUOXA1, CBLN2, ZNF48, INSYN1, HCST, TRPV3, FBXL16, RHOF, NME3, GAS2L2, ZNF664, ONECUT1, ZNF26, TRIM60, APCDD1L, OLR1, FCRL6, DHRS12, CALB2, IKZF5, ZNF19, DEFB123, DEFB124, B3GNT2, CSKMT, RWDD4, CLDN1, MANEAL, ZNF704, ALDOB, KIAA1143, ISOC2, BCL2L15, ZNF317, ZNF106, TLDC2, ZNF526, OR4N2, ZNF22, ZNF793, FOXH1, GDF10, PTHLH, HHLA2, ZNF75D, EGR2, FCAMR, ZNF474, ARMCX4, ZNF251, ZNF784, CARTPT, SCNN1D, ZNF165, GRK7, STX4, ZNF250, TF, ZNF124, TMEM54, HGFAC, LMOD2, SRPRA, ZNF500, IFI27L1, ZNF684, NLRP9, ZNF300, CABS1, RBPJL, FH, ZNF677, ZNF248, DNAH7, CYP27B1, EXOC3L1, PODNL1, ANHX, ZNF638, KIAA0319L, COA1, KCNH6, GPX5, CA6, GZMA, SLCO4A1, ZNF652, ZFP69B, KPNA5, PAAF1, TCF25, WNT10B, TDRD10, ZNF212, BPIFB4, ZNF236, POT1, TSPAN16, KLHL17, ZNF658, ADAM28, NLRP1, GSTT2B, RAB4A, ZNF516, GIMAP7, ZNF7, MARCHF9, ZNF414, MEA1, PACRGL, FCGR1A, ZNF804A, MYL5, SLC6A17, KIAA1958, DSC1, KIAA1191, SLC6A2, P2RY1, SAMD9, KIF12, TTC7A, C5, PLEKHS1, TMEM244, EEF1A2, EIF4E3, ZNF646, CYP2J2, ZNF397, FCER2, SLC45A3, TSNARE1, COX16, ZNF830, LRCH4, GCM2, ZNF771, ZNF423, FAM149B1, URB2, ZNF800, PRSS16, CLCA4, SLC22A8, NT5C3A, CHRNA1, PNPLA4, RAB9A, TP53, ZNF12, ZNF227, MS4A15, RAB17, KLK11, ZNF792, MEOX1, ZNF334, TBC1D22B, TAT, ZNF654, RNF39, PEX11B, ADNP, ZBTB22, PRL, TM4SF18, DNASE2B, ZNF319, TIGD7, IL23A, NLRP13, DEF8, MMP13, KIAA1549, CLDN2, ARVCF, DGAT2L6, GPI, FBXW12, MORC2, ZNF613, OLFM4, WNT8A, ZNF565, ZNF473, ZNF322, MOG, CUZD1, DMP1, ZNF346, ZNF618, PHYHD1, ZNF582, SI, CRYBB1, MZT2B, CHRNA6, HPD, DHRS9, ZNF583, ZNF550, AMTN, ZNF621, NMT1, SCX, RBM12B, NRSN2, ARSL, GNB2, HSD11B2, CCDC142, SPATA22, PER3, AKAP17A, PXDNL, SIX4, HRG, SCML1, HABP2, TMCO5A, ZNF566, CDT1, CTU2, COL9A2, PC, HM13, RIOK2, ZNF711, SMPD3, ZNF189, SIAH1, ABCC11, ZNF575, HPS6, ZNF862, PEA15, ANKS1A, DRD2, ETV7, TAC3, TMEM125, MMP1, ZNF782, MMP7, PNP, AKR7A2, TSPAN19, WWC3, ZNF770, ZNF143
